Paper: PMC4902184
Source: Rummagene, which extracts columns of genes from supplementary tables. Genes are given as human symbols even where the study used another organism, and not in the table's order.

Column: pone.0155993.s003.docx-0-Unnamed_0
Caption: RNA biomarkers were differentially expressed at Day 1–3 p.f. with ≥1.5 fold difference (P<0.05; **S1 Table**)  Differential genes between hospitalized patients with warning signs (WS + Hosp.), including patients with severe dengue (SD) and non-hospitalized patients without warning signs (Non-WS + Non-Hosp.) at less than 72hr post fever.(DOCX)  Click here for additional data file
Genes (24): CCL8, RIN2, CCL2, RGL1, CYP27A1, ESPN, STAP1, OLFM4, ARL5B, CD69, COXFA4L3, CDKN1C, NCOA7, FECH, CCL3, PI3, PKD2L1, HESX1, H4C5, SERPINE2, KCTD14, SH3KBP1, NFIL3, VPS13C
